Gene lists read by software from the paper's tables and supplementary files (Rummagene). Names were converted to human gene symbols, whatever the organism studied; row order is not kept.

Genes (15): AKT1 EZR GPR6 MFSD2B PIK3CB PIK3CG RAC1 S1PR1 S1PR2 S1PR3 S1PR4 S1PR5 SPHK1 SPHK2 SPNS2
Column: EMIDDT-26-E18715303354936_SD1.pdf-0-Unnamed_1

Paper: PMC13559961
